Gene lists read by software from the paper's tables and supplementary files (Rummagene). Names were converted to human gene symbols, whatever the organism studied; row order is not kept.

Genes (5): CAT, ESR1, FOS, KLKB1, MMP9
Column: fcell-09-700553.nxml--Gene
Caption: the expression of MMP9 and sensitivity to rebimastat, etc., detailed information is shown in **Table 1**  Correlations of the six characteristic immune-related genes (IRGs) with anti-cancer drugs sensitivity based on the CellMiner databaseESR1MMP9KLKB1CATFOS

Paper: PMC8520962
